Paper: PMC4663793
Source: Rummagene, which extracts columns of genes from supplementary tables. Genes are given as human symbols even where the study used another organism, and not in the table's order.

Column: srep17409-s3.xls-DEGs_for_siCon_R0h_vs_siOXR1_R0-Unnamed_10
Caption: Dataset 2 (Supplementary table S3)
Genes (515): TNF, LRRC26, CSDC2, A2M, CFB, TMEM59L, BDKRB1, FAM3C, PTGDS, HABP4, AKR1B10, MT1X, PTP4A3, SORBS2, KDELR3, ZSWIM8, RHAG, REEP6, ZNF860, SLC6A12, TRNP1, ANKRD2, DLC1, CNTNAP1, LAMA1, GJB5, DPEP1, ANGPTL4, TP53INP1, VSIR, ZNF254, YPEL2, CLMN, GAS1, STMN3, BMF, SETD7, KIF1C, LY6D, FBLIM1, VWA5B2, DGKA, TJP3, ARHGDIB, OXR1, FOSB, PSG5, RUMY2, ATOSB, GALNT9, TOMM22, CRLF1, PODNL1, SIPA1L2, DDHD1, CPM, FBXO2, SLC66A3, TMEM45B, CRISP3, PIWIL3, PLCL1, PHLDA1, CDKN1A, EBI3, TNXB, SELENBP1, CDH1, CACNG6, KCNK15, AKR1C1, TM4SF1, PLEKHN1, MZT1, CYP2S1, WNT11, SH2D3C, GPR39, RGS19, CCN1, KIF9, RARRES1, PRRG4, ERN1, H2BC21, NAGK, BIRC5, GCGR, TP53I11, FOS, HSPA2, ETV5, SH3BP2, HSF2, ZFHX2, ASNS, CTSS, PADI3, PAK6, MINAR1, IQSEC2, ADGRA2, SOX6, RSPO3, PERM1, TCP11L2, STK40, CDK5R2, TNS1, DIO2, HPGD, ZNF761, ERBB3, CLCA2, CCND1, PHACTR2, ANGPTL2, B3GNT9, IL6R, FSCN2, EPDR1, TRIM31, ZNF618, STRA6, LRRC75A, GXYLT1, IL7R, INPP5A, RPRM, PSG1, MYO1G, VAMP1, HES2, SPEG, ADAMTSL4, BDKRB2, IL32, TNFAIP2, KCTD20, RTKN2, ABCB1, SHISA4, ZNF26, ATPSCKMT, IL33R, IGSF10, MYRF, EVA1B, CTH, ADAM15, GPSM3, NR4A2, RAD23A, PSCA, ZNF616, UNC5B, PPIL3, JUN, NYAP2, GSN, APOBEC3H, SLC2A3, SRC, PIK3IP1, ASZ1, AGFG2, FGFBP3, ETAA1, SLC12A8, GRIP2, ZNF138, ZCCHC2, ALPG, TMOD1, CROT, CYP1B1, KRT16, SESN1, DOCK8, P3H2, SMPD1, MVP, GPRC5A, CEP20, WBP4, C3orf52, IFI27L2, SLCO2A1, LTBP3, MAPK4, LYRM7, TP63, SECISBP2L, STXBP6, SLC19A2, ZG16B, SLFN5, DUSP8, SLC2A6, STAT5A, TAF4B, LHX1, PLXNB3, CRAT, GLI1, DAPK1, CXCL16, PTGES, ANXA8L1, SYNPO2, ECM1, KLHL30, PDE2A, IGSF3, RHBDL1, ATP2A3, SPHK1, GKN2, IFITM10, CCN5, CREB3L3, MXD1, IKZF2, FAT4, PTGER4, THPO, LOXL4, SP6, REPS2, INPP5D, ZNF28, MTA1, ZW10, FAM167B, BICD2, LINGO2, AHNAK2, RUMY4, APOL3, TRIM22, MESD, FCMR, ZNF84, ACVRL1, MEGF6, LOXL2, ZNF468, ZNF680, SECTM1, RAPGEF3, HSDL2, CGN, IGFL1, DUSP1, CEP19, KRT81, ZNF721, RNF224, TPM4, AVPR2, EDN1, TRAF1, AURKB, MYO15B, TOGARAM2, SUSD2, NATD1, BAIAP3, ZNF883, ENTPD8, ALOX12B, CCN2, IGFBP3, SPOCD1, ALOX5, MICALL2, ALOXE3, BDNF, BAHCC1, C15orf62, AQP1, CRIP2, KCNH3, DENND6B, SLC25A45, CDC42BPG, SELENOM, CRACR2B, GOLGA8O, ADAMTS5, SULF1, ZNF517, CASP9, ALDH1A3, THBS1, MMP19, PPP1R3G, EPS8L3, CATSPER1, NLRP1, KLF6, GRIN1, SPINK5, SGPP1, ZFYVE1, DNER, ADGRB2, KIAA0513, MYT1L, MED12L, ZNF525, RINL, OGFR, EFNB2, OPRL1, RGS2, H3C4, SNN, AAK1, ABCC4, SKA2, FOLR1, CDK6, ZNF664, C1S, BMP2, ANXA9, APOBEC3C, FIBCD1, MDK, S100A3, ZNF184, IDUA, PSORS1C1, ZNF267, BICDL1, BBC3, SLC7A2, CBR3, KRT15, TCF3, SUPT3H, IGFBP6, TINCR, GANAB, ZNF91, ZBTB7C, CYGB, PRODH, IFT27, QTMAN, DNAJB5, MUC2, SAMD11, PYGL, POU2F3, MMP24, PCOLCE, ZNF765, EDN2, NR4A1, GPRC5C, AKR1C2, GPRC5B, ZNF77, ODAM, CRB1, PTGS1, NR4A3, PLXNA3, ZNF235, RELL2, ATP6V0A4, NECTIN4, RARRES2, ADGRF4, ZNF704, R3HCC1, TBKBP1, C1R, ADAMTS10, PRKCG, GNG11, ZNF845, KLHDC7B, PLK3, FLRT3, OGFRL1, EMC6, ADAMTS7, KLHDC3, DNM1, TTC33, RTN4RL2, TMEM121, FRMD8, HES6, NID2, TBC1D2, ELAPOR1, APLP1, H2BC17, IL2RG, TCIM, YPEL3, CDK14, LDB3, COL6A1, RAB26, CORO6, ZNF227, BRSK1, SYTL5, H4C3, C1orf116, PRMT6, SV2B, EDNRA, MED11, PHF5A, SYDE2, PIGZ, ENTPD2, ZNF559, FANK1, SNCG, KLHL4, LRP2, ARHGAP11A, MEX3D, MMRN2, CASTOR1, H3C10, MAPK11, CHRD, EPOR, ABCC3, TTYH2, GPX2, CDKN1C, FTH1, NAV1, EGR1, C6orf132, LRG1, CCRL2, TCN1, ANKRD1, DHRS3, CYP4F11, ZMAT3, ADAMTS1, N4BP3, FBXO43, CD82, INKA1, SNRNP27, ALDH3A1, DESI2, ORAI3, TCF7, TPRG1L, CLIC3, C3, CYSRT1, E2F8, AREG, GFPT2, NPTXR, LFNG, TBC1D10A, TMEM37, ST14, FXYD3, PCDH1, EXOC3L4, GPR137C, CLTRN, RPL26L1, ZDHHC16, CRABP2, HAS3, WWC3, ACTL8, CP, PRSS8, ARHGAP19, FOXN1, PLCL2, WNT6, SLC4A11, NPR3, AGT, FOXP4, RBMS1, ACSBG1, DLG2, BIRC7, LPAR5, PLAT, NIPAL1, CAPN5, PTPRQ, GDF15, LCOR, H2AC11, ACVR1, LYRM9, CCL5, VOPP1, NUTM2A, MAFA, PRR15, UBA7, SLC34A3

Column: srep17409-s2.xls-DEGs_for_siCon_NT_vs_siOXR1_NT-Unnamed_10
Caption: Dataset 1 (Supplementary table S2)
Genes (637): GPRC5C, PRRG4, GRIN3B, SNED1, AQP1, SYTL4, CD70, NEGR1, FOSB, ZNF343, PRDX4, HSF4, DIO2, DUSP6, VWA5B2, SCARF2, CDKN1C, MESD, PDZD7, TOMM22, PRKCG, ADAM11, SYTL5, TSSK3, JUNB, GJB5, CEP19, RRM2B, RSPO3, ETV5, CEP20, PPP2R5B, CLMN, S100A3, ATOSB, NLRP1, OGDHL, FAM167B, TVP23B, RINL, ACTL8, SLC23A1, CCL2, WFIKKN1, SLC2A3, RNF207, SPATA31H1, PLA2G6, LPIN3, ARL14, RBMS3, AVPR2, MEX3A, RUMY2, ZNF268, ASNS, SRC, GPR137C, CIMAP1C, LPAR2, ERBB3, LRRC75A, TP53I11, KIF7, MFGE8, TRIM2, CYSRT1, UBL4A, KRT81, TTYH2, ADAMTSL4, OPRL1, ZNF84, BAHCC1, DLC1, AJM1, PSCA, AKR1C2, KLHL4, FOXA1, PTPRQ, HMCN1, HAS3, CTSS, PGGHG, CLCA2, PPARG, HES2, IL6R, ZNF721, PDE2A, PSG1, ENTPD8, NATD1, FBXO43, RGS19, SLC30A3, ANKRD2, SAMD11, TP53INP1, CROT, CYCS, DENND6B, NR4A3, LMNTD2, ZNF267, TNFAIP2, SLC22A31, PPP1R3C, BDKRB2, AKR1B10, LPAR5, SPEG, ZMAT3, CCN2, SLC25A45, BTG2, PTGS1, TOX2, GKN2, NOTCH1, PSG5, KCNH3, CCL26, LTBP3, WWC3, TCP11L2, TRNP1, PLEKHN1, SNRNP27, KRT34, CATSPER1, IDUA, PLCL1, H2BC17, ANGPTL2, ARHGAP11A, PLSCR4, EDNRA, MED11, SLC9A3, ZNF664, CREB3L3, ZFHX2, PTGDS, KLHDC3, ATP6V0A4, SERPINE1, PLCL2, ZNF616, CCND1, CASTOR1, MT1X, IKZF2, PPP1R3G, LPCAT1, PTP4A3, SV2B, ECM1, TPRG1L, EMC6, NCKAP5, PMEL, TAPBPL, PI16, ESPN, GPRC5B, SERPINF1, CDKN1A, SLC7A2, DNM1, DAPK1, UNC5B, VAMP1, GANAB, KLHDC7B, RTBDN, LAMA1, APLP1, GRIN1, GRIN2C, FXYD3, ATP6V1E2, ETAA1, RNF224, MYO15B, TYRP1, PRDM1, WBP4, SLC34A3, SCNN1A, SELENBP1, TJP3, NAV1, VSIR, ALDH1A3, PPP2R3A, MZT1, BICDL1, PIGZ, MTMR11, ARHGAP19, SGPP1, KRT15, UNC13A, CCN1, TTYH3, EID3, PIK3R1, ARHGAP4, SP6, RUNX1, SRCIN1, RPL26L1, LFNG, PDGFB, MEGF8, THBS1, CARD6, AGFG2, H2AC17, PLCD4, ORAI3, FBLIM1, SNORC, EPOR, TCF3, ZMYND15, ACSBG1, KPNA7, EDN2, TDRKH, ANGPTL4, ATPSCKMT, FAM110D, DHRS3, ZNF792, KLHL30, KLF6, C3, MNX1, KCTD8, CRACR2B, SEC14L2, ISYNA1, STMN3, REPS2, CCDC9B, SLC6A12, NOTUM, TPM4, PIWIL3, SLCO2A1, CRABP2, IGSF10, LRG1, KLHDC7A, POLR2D, TRIM22, LDB3, P3H2, BIRC5, FLRT3, ADGRA2, CYP4F11, SECISBP2L, YPEL2, SH2D3C, NCOA7, EFEMP2, TAS1R3, CARNMT1, CHRD, IGSF3, CDK6, SCN1B, BICD2, ANO8, ITGB4, ZNF138, EPDR1, MYO7A, CAPN5, HIPK3, RGL1, DPEP1, LYRM7, BAIAP3, CRAT, SYP, MXD1, TMEM86B, MDK, TBC1D10B, ZBED6, TRIM54, AURKB, SHISA4, DAW1, RNF208, SACK1A, ADAM15, SLC2A6, ERO1A, HTR1D, NOTCH3, TMEM217, TRIM31, ENTPD2, FCMR, ANKRD1, ARHGDIB, SLC7A7, ZSCAN29, STRA6, ULBP3, A2M, PLEKHA8, TNF, SOX7, PRSS8, ABCC3, MICAL2, NMNAT2, CCDC87, CNIH2, RGS16, RBMS1, SMPD1, KCNK15, BMF, CRIP2, IFITM10, PPIL3, DUSP8, C1orf116, HSP90AA1, CCDC136, CRISP3, MEGF6, CACNG6, UBA7, PYGL, FOSL1, LRP2, ALPG, MCTP1, ZNF845, OGFR, GPR173, P2RX6, IL2RG, GLI1, STXBP6, H2BC21, CORO6, CNTNAP1, TBKBP1, ZFP36, PICALM, CD82, LDHD, ZNF227, YPEL5, PLAT, RAPGEF3, DLG2, SH3BP2, ALOXE3, REEP6, C4BPA, PAK6, PCGF6, AAK1, HCN3, MMRN2, SORCS2, PLK3, MAFA, APOBEC3F, LOXL4, S1PR1, FCGRT, CFB, PSTPIP2, ST6GALNAC2, GDF15, RHBDF1, MSRB3, TBX20, PLXNB3, TRAF1, DESI2, MDGA1, CHRNA4, MUC16, CLIC3, ZNF468, OGFRL1, SUSD2, VIT, HABP4, EPS8L3, RHAG, DIO3, NPR3, C5, ADAMTS7, TMEM216, AMPD3, LOXL2, MEX3D, TMEM59L, MUC2, ADGRB2, FAT4, HSDL2, RPRM, GPSM3, ACTC1, NIPAL1, BBC3, ZFP90, BRSK1, SLFN5, FBXO2, SOCS2, CPM, TSPAN10, PSORS1C2, ALS2CL, PLCH2, ARSJ, ZW10, TNXB, HNF4A, ANXA9, ZMIZ1, EXOC3L4, NDRG2, IGFL1, TMEM45B, FAM222B, KCTD20, ALOX5, PPP1R3F, ABCC2, PRKCH, AKR1C1, IL32, FOXN1, C6orf132, MYO1G, FAM3C, SLC26A1, ZNF525, IL4R, SCNN1D, CHRM1, SLC19A2, OXR1, PIK3IP1, GOLGA8O, DLX3, PECAM1, ALOX12B, C15orf62, TNFAIP3, PADI3, DGKA, TCN1, COL5A3, TNNT2, RASGRF1, MYZAP, SUPT3H, LY6D, MT1E, GPRC5A, DNER, COL6A1, GCGR, STAT5A, HMOX1, ZSWIM8, TAF4B, TBC1D2, PRR15, CDK14, BDKRB1, RAB26, STAB1, UAP1L1, SLC4A11, HOXA5, ZNF704, MMP24, ERN1, R3HCC1, FKBP14, TP63, TM4SF1, ZNF559, EFNB2, EHF, CRB1, GXYLT1, MAPK4, ZNF860, PERM1, RHBDL1, IFT27, APOBEC3C, TNFSF10, EBI3, NPTXR, NF1, C1S, TP73, GALNT9, ZFYVE1, FOS, GSN, ODAM, GFPT2, WNT11, SKA1, FGFBP3, FOLR1, ZNF26, DLX4, AHNAK2, PHF5A, CDC42BPG, KIF9, ATP7A, CSDC2, SCN1A, ADAMTS1, AQP7, IGFBP3, ZNF618, GPR37, DCP2, SKA2, LYRM9, KIFC2, VOPP1, H3C10, SETD7, CTH, PLXNA3, INPP5D, C3orf52, CASP9, RASA4, SLC12A8, YPEL3, CGREF1, ALDH3A1, PTGER4, PRMT6, HOXA3, ZNF680, GNG11, CGN, MMP17, NEURL2, VILL, FRS2, MVP, NEIL1, PHOSPHO1, SPOCD1, TNS1, CLDN7, BIRC7, GABBR1, FOXP4, ZDHHC16, IQSEC2, RUMY4, MICALL2, CDC14A, B3GNT9, TRIM47, ATP2A3, SECTM1, ERLIN1, KIAA0513, MMP19, CENPA, DOCK8, DDHD1, CYP4F3, P2RX1, COL25A1, PSD4, SLC19A3, CCRL2, NUDCD3, BMP2, ABCB1, ACVR1, PRODH, ATG16L2, RARRES2, ADAMTS5, ST14, GRIP2, EME2, PTGES, GRB7, CD74, EPHA10, CP, MUCL3, PSORS1C1, ZNF100, TMOD1, TTC33, NAGK, TINCR, SLC12A6, SLC25A35, PCDH1, OSBPL7, SNN, TMEM121, CCL5, KDELR3, ADAMTS10, ABCC4, SYDE2, RELL2, SORBS2, SPINK5

Column: srep17409-s4.xls-TF_p_interaction-P_B
Caption: Dataset 3 (Supplementary table S8)
Genes (94): RPS6KC1, AARS1, EP300, FAM171A1, DAXX, MEIS1, MAF, SMARCA2, TDP2, SCOC, BRCA1, PFDN5, MED23, SPI1, SRC, TSC1, NEFM, UBB, PCNX1, EIF3A, PPME1, RPL13A, ETS1, SP100, MAPK3, PIAS4, UBC, TTC3, CHMP4A, HMGB1, ARL6IP4, NOMO2, APLP2, JUN, NUCLEOLIN, TCEAL3, CAMK2A, LAS1L, ZMAT2, FOS, PAX5, AR, ETS2, SLIT2, EIF3D, RBBP6, EIF5B, RUNX2, ZFR, CREBBP, TAL1, CYBC1, EPRS1, GNAS, GATA3, RPS27A, SMAD3, UBE2I, STAT6, PLEC, MAPK7, SRSF11, SP1, NFKB1, NCOA3, ACAD8, CAMK2B, RUNX1, JUND, PRKDC, C1orf52, NR3C1, SET, STAT5B, CYP51A1, HTATIP2, XRCC6, WDR17, SV2A, ARID4B, PHF14, NCOR1, CDC5L, UBA52, ZNHIT6, XRCC5, CENPB, SERBP1, ELP2, CPLX2, MAPK1, PARP1, RAD23B, POU1F1

Column: srep17409-s4.xls-upstream_TFs_for_52_TF_total-NT
Caption: Dataset 3 (Supplementary table S8)
Genes (38): HOXA3, JUNB, NOTCH1, NR4A3, HNF4A, TRIM22, SOX7, ZNF138, BTG2, GLI1, CREB3L3, TP63, FOXN1, FOSB, DLX3, FOXP4, EHF, FOXA1, ETV5, PRDM1, TAF4B, ZSCAN29, PHF5A, KLF6, TBX20, STAT5A, RUNX1, MAFA, TCF3, DLX4, FOS, HOXA5, HSF4, PCGF6, ZNF268, PPARG, TP73, MXD1

Column: srep17409-s4.xls-upstream_TFs_for_52_TF_total-R0h
Caption: Dataset 3 (Supplementary table S8)
Genes (32): HSF2, TP63, ZNF138, FOSB, SOX6, NR4A3, MYT1L, LHX1, CREB3L3, TRIM22, JUN, MYRF, ZNF254, MTA1, TCF3, FOXP4, NR4A2, STAT5A, GLI1, FOS, TAF4B, ZNF91, PHF5A, MAFA, HES6, NR4A1, MXD1, ETV5, EGR1, KLF6, FOXN1, E2F8

Column: srep17409-s4.xls-upstream_TFs_for_52_TF_total-Total
Caption: Dataset 3 (Supplementary table S8)
Genes (52): DLX3, FOSB, E2F8, TAF4B, HOXA5, MYT1L, FOS, KLF6, TBX20, FOXN1, TP73, PHF5A, EGR1, PRDM1, HNF4A, TP63, NR4A2, TRIM22, NR4A3, NOTCH1, ZNF91, JUN, ZNF254, RUNX1, JUNB, HOXA3, FOXA1, BTG2, NR4A1, TCF3, ZNF138, EHF, HSF2, FOXP4, ZSCAN29, MXD1, HES6, PCGF6, SOX6, HSF4, STAT5A, PPARG, MAFA, MTA1, GLI1, LHX1, MYRF, DLX4, ZNF268, CREB3L3, ETV5, SOX7

Column: srep17409-s4.xls-upstream_TFs_for_52_TF_total-common
Caption: Dataset 3 (Supplementary table S8)
Genes (18): ZNF138, MXD1, FOSB, GLI1, ETV5, STAT5A, FOXP4, TRIM22, TCF3, MAFA, NR4A3, TAF4B, FOXN1, FOS, PHF5A, CREB3L3, TP63, KLF6

Column: srep17409-s4.xls-upstream_TFs_for_52_TF_total-uniq_NT
Caption: Dataset 3 (Supplementary table S8)
Genes (20): FOXA1, HSF4, BTG2, EHF, JUNB, SOX7, DLX4, RUNX1, TBX20, ZSCAN29, ZNF268, PRDM1, TP73, PPARG, HOXA5, NOTCH1, PCGF6, HOXA3, HNF4A, DLX3

Column: srep17409-s4.xls-upstream_TFs_for_52_TF_total-uniq_R0h
Caption: Dataset 3 (Supplementary table S8)
Genes (14): MYT1L, HES6, MYRF, E2F8, SOX6, JUN, HSF2, NR4A2, MTA1, ZNF254, NR4A1, EGR1, ZNF91, LHX1
